Paper: PMC7726320 (part 2 of 3)
Source: Rummagene, which extracts columns of genes from supplementary tables. Genes are given as human symbols even where the study used another organism, and not in the table's order.

Column: Table_3.xlsx-WGCNA-probes
Caption: C2 >0.3 or <−0.3 were determined as metabolism-associated module genes ( Figure 6B and **Table S3**)  The WGCNA analysis between the expression of metabolism-associated genes and metabolism-associated subtypes in PRAD  Click here for additional data file
Genes (2026): B3GNT8, GNPAT, ARSA, SLC20A2, SCN3B, NFS1, ATP2C1, KCNQ1, TRPV2, SLC17A5, TDO2, SLC25A45, ATP1B2, SLC38A12, TM7SF2, SLC39A8, CYB5A, MCOLN3, PNPLA8, IP6K3, TPO, HS3ST3A1, LPCAT1, GLB1L, KCNH3, NDUFA11, CLIC3, DGAT2, SMPDL3B, MAGT1, GPX7, FHIT, ACSL3, SLC45A1, GRIK5, ACAD10, ALDH9A1, CSGALNACT2, ALDH16A1, SLC30A6, CACNG1, GABRB3, SCN8A, SLC7A2, GALNT1, OGDH, BPHL, ADCY4, PIGM, B3GNT9, ENO1, FUCA2, CTNS, KCNAB3, GMPPA, SLC27A4, SULT4A1, KCNH8, ST6GALNAC1, TRPM7, ENTPD4, AK2, COQ2, PCYOX1L, POMGNT1, ITPKB, ABCD1, PLA2G15, SPNS1, AKR1C1, CKMT1B, KCTD20, EDEM2, GGT5, RDH11, PDE6B, KDSR, CYB5D2, GDE1, ATP10D, HSD17B3, CLCN2, TCIRG1, GNS, PHOSPHO1, GALNT10, MGLL, ELOVL2, GUSB, XYLT1, PRDX2, FMO4, PGM3, ADPGK, GSTP1, ALDH1L1, SLC30A2, SLC26A11, KCNJ14, EHHADH, KCTD2, ME3, NUDT2, PCYOX1, COQ5, PLCB4, CACNA1B, CACNB4, NPC2, SLC25A25, SLC35E4, KCTD7, RPIA, GCLC, B4GALT7, PYROXD1, ATP8B2, L2HGDH, NUDT19, AQP1, ACBD4, GSTM4, SLC9A2, SLC12A8, CA9, PCYT1A, MTHFD2L, GSS, RDH13, SLC7A5, ALOX12, FAH, ALDH3A2, PI4K2A, GALK1, MGAT2, SLC2A9, SLC29A1, HAO1, KCNN4, DHCR7, PMM1, CYP26B1, DHRS3, ENTPD3, GCLM, NMNAT2, KCNJ12, GPD2, KCNB1, PYGB, FA2H, THEM4, FOXRED2, DDT, PDE8A, ABCB6, ITPR3, SLC25A6, KCNC4, COMT, FAAH2, ABHD12, CYP4F2, UQCRH, SULT1A1, PYCR1, ABCB7, ACADL, CLIC1, TGDS, RYR3, ASNS, FUT4, HADHA, ABCC11, SDHD, COQ9, NAALAD2, CHST11, ATP6V0A2, SLC25A34, HSD17B1, IMPA2, AKR1B1, DCXR, CYP1B1, SLC25A21, MMACHC, LRAT, PFKFB4, HADH, IDS, ST6GALNAC4, KCNE3, PIPOX, MDH1B, PRDX1, G6PD, MPST, PIGV, UGCG, DHRS13, NDUFS8, DGKD, LIPT1, SV2C, CHRNA5, GSTA4, KCTD12, PIGB, SLC25A20, SLC2A3, AGPAT4, PFKP, NQO2, SFXN2, SLC4A11, MAN2C1, SGSH, TMLHE, SLC16A1, SGMS2, EXT2, TXNRD2, GGT6, QPRT, HS6ST1, FLAD1, SLC25A42, SDS, SLC4A4, KCNK17, AMD1, PPA1, CA8, SLC7A6, ALG14, SLC35A4, ASL, AQP5, SLC30A1, HNMT, ACOT9, NDUFC1, PLAAT3, LSS, CDS2, SLC6A17, FAHD1, ARG1, SLC25A33, KCTD3, NDST1, EBPL, IMPDH1, SLC6A6, DHDH, PDXK, DHRS11, SLC14A1, MGST2, POMT1, SLC5A6, ALDH1A2, PDSS1, ATP2C2, ATP11A, DSEL, ATP6V0A1, GNPDA2, PDE12, KCNK6, ATP6V0B, GPHN, ACOX3, MOGAT2, SLC38A6, IDH2, ACBD6, GAPDH, CA11, PDE10A, CMAS, CLIC4, SLC15A1, INPP5A, ATP6V1B1, ECHDC3, NDUFA7, RYR1, KCNMB3, TCN1, HMGCL, SLC22A15, GYG1, SLC67A2, SLC38A7, FN3K, MSRB3, GPAM, SLC49A4, NUDT6, KCNJ3, CES3, GYG2, LPCAT4, SLC33A2, CYP4B1, ASPA, SLC6A9, ATP11C, LIPA, BCKDHB, GLTP, XYLB, MMAB, FTCD, SUCLA2, LIPF, B4GALT5, BPNT2, NDUFS6, INPP5F, SLC61A1, INPP5D, ARSD, SFXN1, SLC25A24, HS6ST2, NQO1, GSTA1, CLIC2, HK2, ACER1, SLC9A1, SLC29A3, SMOX, MTHFD1, ENO2, SLC35A2, SLC23A3, PFKFB1, TRPM8, ACSM3, MICAL1, ACOT4, ATIC, KCTD1, B3GNT3, KCNJ8, MGAT5, PCYT2, GPT2, ADA, SDR9C7, GRIN3A, NUDT11, COQ3, ETNK2, VDAC2, SUCLG1, PSPH, ST3GAL3, XYLT2, CLIC5, GLRX, SLC35A1, PIK3CB, PDE9A, CYP51A1, PCYT1B, PLD1, SLC27A5, ATP6V1H, CFTR, SLC16A11, PIP5K1B, MBOAT1, SLC35B1, HSD17B14, SLC43A2, PNPLA4, NAGA, ARG2, LPIN3, HS3ST4, SLC30A9, ATP6V0D1, ENPP6, CACNA2D3, NIT1, TTYH3, PTER, SLC47A1, SCN4B, ABHD14A, CLCA2, PI4KA, ACACB, IP6K2, SLC37A3, GART, ACAD9, SLC10A3, SLC39A6, PLA2G10, PLA2G2A, NUDT4, DGAT1, SLC4A7, ASNSD1, UCKL1, GALNT7, NMRAL1, CYB561, CYBB, LIAS, HSD17B10, UGT2B15, CAT, DGUOK, HAS3, ATP7A, SLC17A4, SLC46A3, ST3GAL6, MAT2B, B4GALNT3, CBR1, ALOX5AP, B3GALT4, CYP3A5, NUDT1, SLC37A1, NDUFS3, HSD17B8, COX11, LYPLA2, SPHK2, PIP5K1A, MDH2, CHST7, SLC8A2, CLYBL, SMPDL3A, ENPP2, PIGP, PDE1A, GPX8, DUOX2, SLC25A22, CYP27B1, GALNT5, SLC35E3, LIPE, MAOA, ELOVL4, SLC2A8, P2RX7, KCTD9, NT5E, ATP6AP2, ETFDH, SFXN5, KCTD13, HS3ST2, STARD5, PDE2A, RRM1, COX7C, GLDC, COX7A2, UEVLD, NAGPA, CHKA, PIGO, PEMT, PLA2G5, HK1, ATP7B, SLC24A3, SLC16A8, CYB5R5, SLC25A18, ST6GALNAC6, GSTM1, DEGS1, ST3GAL1, CMBL, SMPD4, ACY1, DPM2, HS6ST3, GNPNAT1, ADI1, SLC18A3, UAP1L1, SLC45A4, HSD11B1L, PIK3R2, ADCY5, KCTD11, ARSI, SLC7A4, COX6C, ASS1, ABCF3, GALK2, PLA2G4F, ACAT2, NNMT, ATP9A, DDC, ABCA9, DECR1, NDUFA5, SLC25A39, DGKA, OGFOD2, VDAC1, CSAD, PIGL, P2RX5, GSR, PLCD1, SLC33A1, INPP4A, SLC6A16, HK3, MICAL2, ST3GAL4, PLA2G4A, COQ4, PTGES3, PTGS1, SLC26A4, GFOD2, GLYATL1, TXNRD1, NDUFS4, PGAP1, CHPF, ABCB8, PANK2, PFKFB3, SLC35F1, SGPL1, PIK3CA, SLC2A6, ALG1, AGL, AQP11, SDHC, DGKZ, SLC2A4, GAA, CHST10, SV2A, SLC25A1, GAL3ST3, KCNH2, ABHD6, CYP1A1, SLC25A16, SLC25A17, ATP2A1, MAPDA, MBOAT2, FDPS, UCK1, AQP9, DGKE, KCTD10, MCEE, TAP2, CACNA2D2, LDHA, P2RX1, THTPA, CYP24A1, GBE1, CKB, SLC16A13, ATP6V0E1, MGAT4B, ENPP1, NADSYN1, CACNA1D, GABRG3, CACNA2D1, ADCY9, MINPP1, ORAI3, LYPLAL1, CERK, NUDT14, GLS, COX15, DDHD2, HPSE, PANK1, ODC1, ALOX15B, SV2B, SMPD3, CHRNA2, HSD17B4, SLC9A7, RENBP, NAGS, KCTD17, SLC25A35, SLC25A43, FPGT, GK, ABCC8, SLC26A6, ABHD10, LPCAT3, HGSNAT, ACSM1, KCNK7, AGPAT3, DDAH1, TRPV4, GRIK3, PNPO, AMDHD2, BTD, CYP20A1, GMPPB, CES1, FIG4, COMTD1, IPPK, NDUFV2, NDUFB2, GALNT6, PIK3R4, STRA6, GFPT1, INPP5J, MAN1A2, PGAM5, KCNQ5, SLC6A14, SFXN3, C1GALT1, SLC9A6, PRPS2, CHSY3, SLC25A23, DERA, SEPHS1, MTHFSD, EPHX1, PON2, ACYP1, ABCA5, CLCN6, SLC25A5, FADS2, GDPD5, GCAT, SLC15A2, PGM5, ABCC6, HPD, NDUFB11, HMOX2, ATP6V1D, ME2, MOCOS, ETFB, NUDT10, HAS2, CATSPER3, GCNT1, ITPA, PKD2, NDUFAF2, ACE, ATP2B4, GCSH, HSD17B12, GMDS, SCN1B, TYRP1, SPTLC3, AK1, GDPD1, SLC12A6, ACOT11, AMPD3, NANS, PIP5KL1, ALDH5A1, PIK3R6, CHRNB1, KCNN2, CHPT1, KCNMB2, KCNG1, COX7A1, HPGD, LCAT, AGPAT1, ALDH1A3, SDHB, MMADHC, NOS2, SLC16A7, SLC16A9, SOD2, ALG2, GOT2, LIPG, SLC30A5, MGAT5B, SLC35B3, TPCN1, MSRA, CYB5D1, SLC25A30, MFNG, BLVRA, PDE3A, ST8SIA6, LYPLA1, MAN2A2, ABCA2, ARSB, ADO, ELOVL7, MVD, AK7, ACAA2, SLC24A1, AFMID, PIGG, RDH5, FAHD2A, GNMT, A4GALT, SLC5A3, SLC22A17, AMY2B, TK2, ATP6V1A, PLD2, SLC15A3, PLCH2, NME5, HEXB, SLC36A1, EDEM1, NAT14, AKR7A2, PRPSAP2, DHRS2, DCTD, ACADM, DEGS2, SHMT1, PDE6D, ATP8B1, ECHS1, SLC16A5, SLC35F3, PYCR2, CYP2S1, AOAH, PDE7B, PLD4, GPX4, MT-ND3, MT-ND6, SDHA, BCAT1, MTR, CYP2R1, AQP3, GSTO1, PDHB, FMO3, GPI, SLC7A7, ABCC10, PNMT, SLC34A2, PIP4K2B, CDIPT, THNSL1, MAN2B2, STARD8, NAT10, SCCPDH, PDXP, CA13, DIO1, POFUT4, NOS3, AGPAT2, NME6, SPTLC1, PLA2G4D, GLO1, GRIN1, PIGZ, SLC44A5, SDR39U1, HPRT1, WWOX, NMNAT3, SCNN1D, ACOT1, SLC3A1, ADCY2, SLC2A13, BPNT1, ABCC4, ALDH3B1, NPL, TPI1, KCND1, ENTPD2, PMM2, CACNA1H, PLD3, ENOX2, HCCS, QDPR, SLC44A4, ATP8A1, SLC39A3, CDADC1, AMPD2, AGMAT, MDH1, CES2, SLC25A13, AKR7A3, GLCE, CAD, ARSH, PANK4, PCBD1, HS3ST1, ATP13A2, ACSL4, ALDH7A1, SLC25A3, NDUFB1, PLD6, GLRX2, PAOX, TRPV6, PTGIS, B3GNT6, CATSPERB, NUDT22, SLC22A3, GANAB, MTAP, CYP2W1, RRM2, SLC35F5, ST6GALNAC5, TAP1, TRPM2, GBGT1, PFKL, PPCS, HS2ST1, CYP4F22, PKD1, GRIN2D, TRPC1, DECR2, NPC1, ATP1A2, SLC9D1, ENTPD7, SLC5A4, CHST12, COX8A, DPYSL3, GALNT12, KCNK1, CLCN4, GFUS, OXCT1, HEPH, DIO3, GCNT4, SLC35B4, OGDHL, TF, SLC5A8, SCNN1A, SLC22A23, SLC35D1, MICAL3, SCNN1G, HYAL1, NUDT3, GLRX5, ALAS1, TRPC6, ETFA, PPOX, ALDOA, MANBA, RHCG, SULF2, SLC25A4, CKMT2, SLC35D2, SLC27A6, ATP2B1, NOS1, NNT, SLC35B2, DOLK, TPMT, CHST8, B3GAT3, NDUFA8, SLC25A11, HSD17B13, ATP2A2, MAOB, ARSK, PFAS, ABCD3, B4GALT6, FUCA1, HMBS, SLC34A3, HVCN1, SLC12A4, LPIN1, PDE6G, SLN, SLC38A2, GUCY2D, DPYD, PLCD3, DPM3, FRRS1, SLC16A6, PGS1, ME1, MAN1C1, PYGL, PLCB1, LDHB, MCCC1, PIGN, SLC25A29, KCTD14, B3GALT6, ACOXL, ACER2, NME2, BDH1, ACOX2, SLC30A7, ALDH6A1, FADS1, ECHDC1, CANT1, CHRNA10, SLC12A7, NDOR1, FECH, SLC26A3, COX5B, FAR2, ABCG1, KCND3, NDUFA2, RPE, DIO2, PGM1, GAD1, DPEP1, UCP2, DHRS9, VKORC1, GALNS, TYMS, ENPP3, PTGR2, HSD11B1, NUDT15, CRYZL1, SLC46A1, GK5, CACNA1S, MT-ND2, AASS, ALDH1L2, CPT1B, PIK3R1, LNPEP, AKR7L, DAD1, SOD3, ESD, NADK, SLCO1B3, HCN3, SLC7A11, CLCN7, EPHX2, ADK, IDO1, NDUFB5, NUDT9, IDH3A, ACOT8, ST6GAL1, IDH3B, SLC11A1, ACAD8, ACHE, FLVCR1, BBOX1, DPYS, GSTM2, GGPS1, KCNK5, ATP6V1B2, DDO, SYNJ2, SLC10A7, CA5B, NPR1, G6PC3, CATSPER2, FUT1, KCNN3, GNPTG, SLC19A2, SAT2, ATP6V1E2, HCN2, SLC41A3, FH, NAT1, LPCAT2, GDPD3, NT5C2, ORAI1, GLRX3, SRD5A1, ELOVL6, PDE11A, FAAH, FPGS, ADCY7, CEPT1, GET3, OAT, OAS2, MTHFD2, NT5DC1, SCNN1B, XDH, SYNJ1, ACY3, DHRS7, ADSL, ENTPD6, FOLR2, CACNG4, TST, SLC22A5, SLC26A2, PLCL1, DPEP2, PIGC, SLC10A5, SLC6A19, FCSK, ALDOC, SLC16A3, ATP8A2, HMGCS1, GLB1L3, BCKDHA, FBP2, BLVRB, SLC1A5, NDUFAB1, PAPSS1, CYP4F12, SLC39A9, GLUL, ISCA1, HAGHL, MAT2A, PISD, PAH, ADCY6, KCNK3, CPS1, PI4K2B, CYP2J2, PMVK, ASAH1, GLRB, ADCY1, GSTO2, BEST1, CHST2, KCNJ5, SRM, QTGAL, CYP4F11, AK3, DPYSL4, ATP13A1, GALE, PDE4D, GPX1, PLA2G1B, B3GNT7, HPSE2, CHST14, ABCD4, DPYSL2, ADH1C, ADH5, UQCRFS1, ABHD13, SLC67A1, HSD17B7, ENO3, GABRD, GABRQ, COX19, CHIT1, SOAT1, ABCC3, RFK, KCNH6, NDUFA10, MTRR, FADS3, SLC18A2, COX6B1, SLC23A1, POR, CROT, ABHD4, GLUD2, PIP4K2A, MMUT, VDAC3, COQ10A, COX6A2, ITPR1, DDOST, PI4KB, PIK3R5, GOT1, SLC31A2, BEST3, DHRS4, CLCNKA, ACACA, NSDHL, AOC3, SLC23A2, MT-CYB, SLC25A46, SLC36A4, EXT1, GMPS, UMPS, MT-ND5, GSTZ1, CYP4F8, CHRNA1, KCTD8, ELOVL1, SLC41A2, SLC16A14, PLCB2, NDST2, PYGM, OASL, ALG6, HEXA, BCHE, PHGDH, ALG10B, THEM5, NIT2, MAN1A1, TALDO1, ACO1, HGD, ABCB9, STARD4, HEXD, ACSL1, DHFR, UQCRC1, GALNT13, COX10, NDUFA12, PIK3CD, PFKFB2, GYS1, NMNAT1, CACNB1, ATP6V1G2, SRXN1, CNP, PAICS, CPT1C, CBR4, GALT, CHST3, CYB5R1, SLC16A4, DDHD1, DOLPP1, SLC12A9, PLB1, ORAI2, HIBADH, SLC39A14, SLC1A7, CYCS, AKR1C3, ABHD5, HYI, PIGA, NUDT16L1, PIGH, SLC39A13, PLCG2, CHST1, GLB1, CYP4V2, UQCRB, ATP6V0D2, SLC6A11, FXN, CYB5R4, BST1, NUDT18, COASY, SLC25A26, POMT2, ACBD3, DPAGT1, PIGK, NDUFA1, FBP1, GRIK1, HADHB, SOD1, PIP4K2C, ALOX5, ALDH1B1, PNPLA6, GGT7, SLC16A2, NDUFV1, SLC1A4, P2RX4, PIGU, SLC12A2, SPHK1, MFSD11, PLCXD3, AHCYL2, HACL2, NUDT16, KCNQ4, FMO2, FLVCR2, DLD, B3GAT1, CYP39A1, UAP1, GLUD1, ACBD5, ALOX15, SLC25A44, SLC2A11, PCBD2, GALNT14, PAPSS2, DHRS4L2, KCTD18, HDC, B3GALNT1, ITPKC, SLC75A1, GAMT, MCCC2, GRID1, INPP5K, AHCYL1, OXSM, SLC39A1, IDH1, ABCB1, ACSL5, NUDT8, COQ10B, GMPR, DHTKD1, KCTD5, SEPHS2, ALDH18A1, UROD, TPH1, SCD5, CHRNE, ATP6V1F, ST6GALNAC2, CA2, DAGLB, CP, MGAT3, AGPAT5, ISCA2, SLC2A5, PLCE1, RDH14, TKT, PPA2, SGPP1, NDUFB8, CACNA1G, PNPLA2, CYC1, SAT1, CYB5R3, CBS, NDUFA13, NUDT12, MAN2A1, CTBS, ATP12A, COXFA4, ST6GAL2, B4GALT4, HSD17B11, GPLD1, NAGLU, MFSD1, SLC7A3, ABHD14B, SLC10A4, CA14, LYZ, MTHFR, ST3GAL2, NAALADL1, GRIA3, ACBD7, SLC10A6, COX7B2, ALG10, SDR16C5, SLC38A1, NANP, ATP1A1, MPI, MFSD8, SLC27A2, GLOD5, AUH, SLC38A4, DTYMK, CRYZ, DCK, SLC16A10, SLC25A19, PLCL2, NME7, MECR, ITPR2, NEU1, FMO5, ABCC9, PLCD4, GLYATL2, SLC25A28, CHSY1, ASPNAT, HYAL2, PGM2, SLC26A1, AOC2, ATP1B1, KL, SGPP2, ALDH3B2, ASMTL, PLCH1, HMGCR, EXTL2, SLC20A1, CEL, ACER3, PDE4A, AACS, PLA1A, NOX4, IVD, CDA, PPAT, UQCRQ, AHCY, B4GALT1, MOCS3, PTGR3, ANKH, PAM, GLB1L2, MGST3, ACSF3, ST6GALNAC3, ATP1B3, SLC9A8, SLC44A1, PGLS, ISYNA1, FUT8, ENOPH1, ALDH4A1, DHRSX, AGA, SLC27A1, SLC6A8, ABHD11, GFPT2, PIGS, PLCG1, PRDX3, CYB5B, CNDP2, GPX3, CRYL1, TK1, ABHD3, MCAT, PHOSPHO2, PLA2G6, NDUFB6, CS, PPCDC, NDUFB10, MTHFS, PRDX4, IAH1, SQLE, SLCO1A2, SLC22A1, KCNK2, SLC43A3, DLAT, MCOLN2, OXCT2, COX18, TPK1, NOX1, NDUFB7, SLC37A2, SLC44A3, COQ7, SLCO3A1, NT5DC3, PDSS2, TXNRD3, B3GALNT2, GDA, GALNT3, MANEA, NDUFA6, SLC31A1, HAGH, ITPK1, CYP4X1, ACAT1, SLC39A11, NDUFA9, MLYCD, IDUA, KCNG3, ENOX1, KCNAB1, DDAH2, KCNK13, SLCO4A1, MOCS1, ATP9B, KCNK15, GSTA2, ARSL, TBXAS1, DHODH, SULF1, GGH, GNPDA1, RYR2, GMPR2, SLC13A3, GAL3ST4, ASRGL1, PANK3, SLC22A4, LDHD, NDUFV3, NEU3, STARD7, SMPD1, ABCB10, STARD3, UROS, CRAT, PIGQ, AMACR, PTDSS1, ACSS3, SLC39A4, TYMP, FOLH1, CPOX, COX7B, APEH, UQCRC2, MCOLN1, PLCB3, GRIK2, GCNT2, CRYM, PCTP, HSD3B7, CACNB3, POFUT2, KHK, APRT, KCTD6, SLC4A2, PDE5A, KCNS3, GSTCD, ENPP4, PTGES, NUDT5, ACADS, NT5C, NDUFS7, SLC4A3, SHMT2, GBA1, ALG8, CHI3L1, P2RX2, CHST9, KCNJ2, POFUT1, HYAL3, SLCO5A1, PIGX, SLC35E1, KCNS1, NAT9, SUOX, SLC2A10, VKORC1L1, PTGES2, AKR1C2, CNGA1, NME1, NDUFB9, GRHPR, PIGT, NME4, HMOX1, DGKQ, ACSS1, MAN2B1, CYP7B1, STARD9, SLC9A9, SLC44A2, KCNC2, PIK3CG, SPTLC2, KCNMB1, DHRS12, PHYHD1, AADAT, ACOT2, NDUFA3, EXTL3, ENTPD8, PIK3R3, GLYCTK, PDE8B, LIPH, RBKS, PCK2, CYP2D6, BCAT2, SRD5A3, CLCA4, ATP11B, GANC, SLC35H1, MGST1, HIBCH, TTYH1, ABCA8, UCP3, HSDL1, SLC40A1, DHDDS, ETNK1, AMPD1, SGMS1, IDI1, LPIN2, SLC8A1, PRPS1, NAGK, PNPLA7, GPD1L, SLC39A7, ATP10A, NPR3, CSGALNACT1, SLC45A3, NDUFS5, TCN2, CDS1, CKM, PRDX5, CTPS2, SLC7A1, ADSS1, MT-ND1, ADCY3, MT-ND4, CYBA, IPMK, SLC45A2, DAGLA, COQ6, ALG9, SLC35A5, ASAH2B, CTH, PTGDS, ATP6V0E2, SDSL, LBR, NT5DC2, TRPM4, ARSJ, MIOX, B4GALT3, IMPDH2, PHYH, CYP2E1, PDE7A, GLOD4, CRLS1, GABRP, GPX2, GSTM5, B3GNT2, SLC11A2, ALDH1A1, GLA, ADSS2, SLC25A40, CACNB2, UCK2, CYP27A1, GALM, LYG1, FDFT1, PDE4B, SCD, SIAE, CHPF2, RDH10, PLA2G2D, PTGS2, PLA2G12A, B4GALT2, SRD5A2, DBT, HSD11B2, PLCXD1, ENOSF1, LIPM, MGAT1, SLC19A1, UPP1, IP6K1, ATP8B4, IMPA1, DUT, PIK3C3, ABO, THNSL2, GFOD1, SARDH, MGAT4A, ADHFE1, KCTD15, AASDHPPT, KCNMB4, PC, INPP4B, SLC1A1, MANBAL, OAS1, DGKH, ECH1, SLC29A2, GUK1, LPGAT1, CYP46A1, LTA4H, PGK1, CPT2, HACL1, SLC25A27, HSDL2, AGPS, DMGDH, MMAA, KCNAB2, ALG13, ECHDC2, SLC37A4, SLC9A5, ATP13A3, PGM2L1, AASDH, AOX1, SDR42E1, CERKL, NUDT17, SMPD2, DBH, LPL, D2HGDH, INPPL1, GSTM3, PDE3B, SLC5A1, NDUFS2, ACOX1, CHID1, INPP1, GALC, ENPP5, RPE65, CLIC6, SCP2, ITPKA, GCH1, MBOAT7, SORD, RDH12, ENTPD1, CA3, ACO2, STS, RDH16, CBR3, PIK3C2A, ATP2A3, BPGM, SLC15A4, ACADSB, ABCC5, ACOT7, NIPA1, COXFA4L2, PIP5K1C, PGD, MMEL1, B4GALNT4, RRM2B, PIK3C2B, ABCG2, CA12, NDUFB3, OAS3, GABRE, ARSG, STARD13, SLC38A5, NUDT13, SLCO2A1, COX4I2, PLA2G4C, PIGW, ABCE1, SLC41A1, ABCA3, DSE, PFKM, ACAA1, STARD3NL, ACSS2, INPP5E, SLC39A10, GALNTL6, ABAT, MT-ND4L, SCN7A, UGT1A3, PRDX6, ABCF1, STARD10, COX6A1, ACSF2, SLC25A14, ENTPD5, NDUFB4, B4GALNT1, HMGCS2, NPR2, SLC7A8, HS3ST3B1, SLC25A15, DUOX1, MME, PDE1B, ALDH2, SLC35C1, FAHD2B, OXA1L, PGAM1, NAALADL2, SLC9A3, B3GALT2, ABHD2, ABHD8, PTS, OGFOD1, IDH3G, SLC25A38, UGT2B4, SLC30A4, SLC25A36, GATM, GLT8D2, ST8SIA4, RETSAT, UST, ST3GAL5, SULT1C4, NDUFC2, PON1, ACLY, PDHX, SLC25A10, COX5A, ALG5, GBA2, ALAD, DMAC2L, ABCC1, PCCA, PLA2G7, GCDH, COX4I1, ALDH3A1, GGT1, COX17, COX7A2L, MANEAL, TRPC4, FOLR1, MSRB2, QTMAN, FDXR, ATP6V1G1, TPCN2, GNPTAB, ABCA1, AK5, ATP6V0C, KLB, GUCY1A2, CA4, SLC29A4, SLC3A2, NDUFS1, GALNT11, SLC25A41, CLCC1, SLC2A12, HLCS, SLC27A3, CYBRD1, PRPSAP1, HPDL, EBP, MVK, MTHFD1L, PTEN, ALG3, MOCS2, LDHC, ADH1B, SMS, GSTA3, CHI3L2, B3GNT5, GNE, SLC39A2, FOXRED1, PDHA1, PTDSS2, SPR, UGDH, SUCLG2, ACADVL, SLCO2B1, DHRS1, UGP2, SRR, POFUT3, PCCB, AMT, CLCN3, PLCXD2, NME3, FN3KRP, INPP5B, ALOX12B, SFXN4, H6PD, EDEM3, DHCR24, ABHD1, KCNQ2, GAL3ST1, AGK, UPRT, MAN1B1, KCNJ15, SULT2B1, CDO1, NT5M, CH25H, SLC26A5, ELOVL5, SLC25A32, SLC2A1, HSD17B6, SI, ACYP2, GLT8D1, SLC25A12, ALG12, KCTD21, CLCN5, KCNJ11, CYB5R2, GPT, AKR1A1, PIGF, ATP6AP1, GALNT2, DPM1, ATP6V1E1, KCNC3, PTGR1, BHMT2, TTYH2, SULT1C3, CPT1A, NUDT21, SLC43A1, FASN, INMT, BDH2, ATP6V1C1, NDUFAF1, UXS1, FDX1, KCNMA1, SLC25A37, SLC35F2, CACNA1C, ABCA7, ST8SIA1, COX16, HAAO, SCN2B, PECR, FAR1, KCNE4, FUT2, ATP6V1C2, ALG11, DHRS7B, SLC4A1AP, SLC1A3, NUDT7, SLC35A3, GSTK1, CYP2U1, CHDH, ABCF2

Column: Table_3.xlsx-Metabolism_medule_genes-probes
Genes (84): GALNS, PDE4A, PCYT1B, ALAD, GGT6, NAALADL1, SLC12A4, KCTD14, CYP4B1, GSTM5, SLC16A2, TRPV4, GATM, PLCD1, GSTM4, CYB5R2, SRD5A2, QPRT, ADH5, NPR2, GSTM3, SPTLC3, SLC47A1, CA14, SLC2A9, SFXN3, PYGM, HS3ST3A1, ACSF2, CACNG4, LIPE, SLC16A5, B3GNT8, PLCD3, P2RX1, SCN2B, KCNMB1, GRIK5, INMT, ATP2B4, NUDT7, EPHX2, ACSS3, BHMT2, SLC22A17, CLIC6, CACNA1H, ASPA, ADCY5, DPYSL3, SLC24A3, DUOX1, SLC2A4, SLC14A1, AOC3, PLCH2, MSRB3, GCNT2, ALDH2, TCN2, TMLHE, ALDH1A2, DIO3, ACSS2, RPE65, FMO4, AOX1, ALDH3A2, GGT7, NT5E, ST6GALNAC2, SLCO3A1, CHST3, GFPT2, PGM5, ETNK2, CES1, BDH2, ACOX2, GSTM2, HAAO, GSTP1, DGKA, KCNJ8
